Paper: PMC13733846
Source: Rummagene, which extracts columns of genes from supplementary tables. Genes are given as human symbols even where the study used another organism, and not in the table's order.

Column: media-1.xlsx-S20-Unnamed_4
Genes (1033): DCTN1, ADH1A, KIF5B, APOC1, BCAM, GRB2, CAP1, HRG, TYRP1, FBN1, AP2A1, CILP, BAZ1B, AHSG, ERP44, C4BPA, NEO1, CTSA, RTCA, CWF19L2, NQO2, KIT, PMEL, ERAP2, CRKL, SNX2, VCAM1, EHD1, SKAP2, CNPY3, ECI1, EIF3B, MYL1, PRDX4, F13A1, CLIC1, DOK3, PSME2, DCXR, MSLN, CHIT1, PEAR1, SIRPA, ASGR2, AHSA1, TFRC, ACYP1, TFF1, RASA3, STAT3, GSTM1, CSRP1, TXNL1, ATRN, GMPR, MASP2, SFRP4, GLDN, TREH, SCRN1, EIF3A, TPM3, EEF1G, PROC, UBAC1, NAGK, CRP, SELL, LDHA, WDR1, PCBP2, ITIH2, CRLF3, SLC25A6, UBE2N, MAP1A, NCK2, PSMD6, SFTPD, C1QA, CLSTN3, XPO1, PAK2, MRC1, DENR, FABP4, PRSS8, ITIH1, FOLR3, THRB, VPS4B, DPP3, NCAM1, AHCY, LAMA5, CKAP5, FDPS, FYB1, VASN, MED1, FGL2, TSKU, TPP1, IFI30, LCN2, ST6GAL1, PSG11, TIE1, TIMD4, AP1G1, DLD, PPP1R12A, AP2B1, ESAM, DAPP1, PSG7, SNX1, BMP1, TPP2, CLIC4, IGFBP5, ARPC2, LCP2, POTEJ, SKP1, SIAE, STC2, ASAP1, STK4, CRK, KPNB1, SAA2, DSG2, PEF1, LXN, RGS10, ISM2, COPB1, LY6D, CD209, CR1, FCN2, GMPR2, PSMD5, GP5, ANXA3, MXRA5, SRGN, L1CAM, AMPH, PLCB3, ROBO1, LECT2, MCTS1, CD9, PPM1A, SDC1, PTGDS, EFEMP1, SNX12, CBR1, TXNRD1, LDLR, CPNE3, CSPG4, EPS15, NRP1, CCL5, LAIR1, ITLN1, HYOU1, DNER, CNN2, AHSP, STX11, CAB39, CD93, REG1A, NID2, PIP, PTPRS, SCN2A, MET, NEXN, EXT2, FKBP3, SERPINF1, AGRN, APOA2, OIT3, DPP4, ICAM1, AZGP1, GAS6, RGCC, PSMD2, LTBP1, DCD, CUL2, MGLL, CASP6, WDR87, SUSD2, MMP2, TAF3, PPIG, DBNL, LAMA4, MOB1A, FABP9, PTGFRN, GSTM3, FLII, ZYX, LDHB, RSU1, SERPINB2, FHL1, LBP, CNTN3, FN3K, GGH, RCN1, CCN6, MAPK1, ITIH5, ROCK2, SPP2, PTPRM, MEGF9, GDF2, MYH11, DDB1, PTGR1, PSG6, MEPE, SCG3, MCAM, OLFM1, HAGH, HDHD2, GGT7, CDHR2, LEP, RGMA, SUMF2, CFHR5, CFHR4, SDC4, DPP7, PSG4, ISOC1, ILF2, BROX, CD48, COTL1, CD248, GAA, LRRN1, TTC38, PPM1F, AMBP, DDR1, LRP11, ILF3, PCSK9, P4HB, MMP9, PODN, GP6, TMOD3, EHD3, FBN2, C4BPB, PEBP1, SELENOP, SEPTIN7, STRAP, LYNX1, CD109, RECK, PSMD1, TYRO3, EPHA7, GHR, GPX3, TIMP1, CD58, AOC2, PCDH9, LRP1, PLEK, POTEI, PGS1, UFC1, HBD, MOGS, PON1, ABI3BP, DNM1L, CD177, AMD1, LAMP2, NIT2, PGM3, UBXN1, MANBA, BPNT1, VNN1, CNDP1, MSMB, THBS2, TBCB, FYN, LMAN2, PRSS2, PYGL, CPN2, SEMG1, VAPA, NCKAP1, LAMA2, UCHL3, COL4A5, HEG1, PSG1, VPS29, FYRD1, CYB5A, EGFR, DOK2, MRI1, PKD1, MPI, ITIH3, PGM2, IDS, POFUT4, SAA1, STAT1, NTRK2, RAB10, APOC3, APOM, LY96, PCDH1, PRL, ANXA1, ADA2, ROBO4, CSF1, SERPINA10, IST1, EPHA1, DMKN, TBCA, CALD1, SPON2, SPAG1, MYDGF, LIPE, UBN1, IGFBP4, PCSK6, GP1BA, COPS6, PRPS1, FOLR2, PDIA3, FBLN1, PYGB, NBL1, HINT1, TFF3, HEBP1, ANXA6, FGL1, EPHB2, F11R, CCL14, AOC3, JAML, PSMD9, CBLN4, FSTL3, PILRA, NPTXR, SUSD5, PPIA, SEMG2, DPYD, INF2, CD59, SLPI, WASF2, STAB2, SRC, F13B, ACSS2, CFHR1, EXT1, PTPRB, FCN3, VCL, ANXA2, CCL16, FABP1, C19orf33, VEGFD, ERVMER34-1, ACTN4, KLKB1, RAB7A, HEPH, SCARF2, MLEC, GFRA2, GMFB, GRHPR, CNDP2, EEA1, LTBP2, FCMR, ENPP2, HPCA, CCL21, MIA3, INO80, JCHAIN, NTRK3, COASY, PHPT1, FSCN1, TPM4, NEGR1, OTUB1, CLSTN1, MEP1B, NUDT5, VGF, PAK1, CILP2, CNTN6, CPNE2, CD44, BST1, CHID1, COPG1, APOA4, DUS3L, CCN2, LAMB2, CD300LG, SDK2, LIPC, CYP21A2, ICOSLG, MFAP4, GALNS, IAH1, CASP3, BLVRB, SELENOF, GGT1, PFDN5, PLBD2, JAG1, MT-CYB, PDIA4, CHST3, TNXB, IGFBP6, ADH5, PTPRK, SVEP1, CDC42, FCGBP, ECM2, QSOX1, CTSG, PROCR, CPVL, CRYL1, CGB1, THBS3, HNRNPK, ACE, PSME1, RAB1A, IMPA1, FLT3, PLEC, PSG3, SLC26A3, ARPC3, CEMIP, CHAD, ICAM2, GKN1, VASP, MBL2, TJP2, NTM, XYLT2, LMNB1, TSN, IGF2R, CD36, TNIK, CPNE1, PTPRC, EPHB4, IGLL1, ARF1, CSK, DRC11, APMAP, THOP1, NOTUM, CDH11, REG3A, DMBT1, APLP1, ITIH4, CAND1, HBG1, MERTK, OAF, ATL2, CCT6A, MANF, SPTBN1, CR2, DDAH2, MMRN2, LAMC1, CDC37, SERPINA3, LMAN1, ZG16, MYOC, PIMREG, GALM, PSG5, GGT5, PHF20, QDPR, C6orf58, UBA1, A1BG, BTD, CCS, LASP1, VSIG4, TIMP2, CAMP, CFHR3, CD14, NPC2, C2, GSTM2, APOC4, ITM2B, PON3, RBBP6, MGP, PTK7, MMP3, ROCK1, GSTO1, CETP, TPT1, INHBE, NUCB2, PTPRF, NPTX1, B3GALT4, GLRX3, FAS, MAP1B, STOM, CPT1C, BHMT, NCAM2, GSTK1, TFF2, ASAH2, PPBP, DCTN2, MYOM3, IL6R, ARHGAP45, ILK, NCK1, OTC, GRAP2, GSTA1, LYPD3, ALDOB, LSAMP, GPX4, FCAMR, PAEP, PTPRG, IGK, RAP1A, NME1, SNED1, CBLN1, FETUB, CAPZB, MASP1, AMY2B, GSTP1, SND1, LEPR, APOB, QSOX2, PRAP1, OXSR1, RAB14, GGCT, CNST, CD55, RELN, RAB2A, LTBP4, SERPINE1, ACY1, PRDX2, TPD52L2, NOMO1, MUC1, DEFA1, HLA-DPA1, PMVK, LRBA, GLIPR2, PLCG2, CNTFR, COPA, SIL1, PLD3, OMD, MSRA, LCAT, PPIF, FCRL5, SULT1A1, CFHR2, PLOD1, LPA, PARVA, TPM2, PAMR1, PARD3B, HMCN1, SEPTIN5, BIN2, NKAPL, FHOD1, PHIP, FAM3C, NME3, ERAP1, FKBP4, MGAT1, UFM1, TWSG1, TGM3, CDHR5, PARK7, CLN5, MGAT2, TEK, CDV3, UBA6, EXTL2, HPD, PAFAH1B1, ATF6, PEBP4, TSTD1, UBA7, EEF1A1, VMO1, GMFG, FBLN5, THSD1, RPIA, MYH7, PLOD3, SAA4, C1QB, OSCAR, HCLS1, TERT, ABI1, TRIP10, SEPTIN4, RAP1GDS1, GPC1, HBB, ARPC4, LSR, DSC2, ACLY, APOD, MYH9, APOA1, GPX1, HUWE1, FBLN2, ARCN1, PDIA5, ACTA1, TAOK1, KLK7, PTPRD, PTPA, IL1R2, FAT1, S100A6, MYL6B, INHBC, ELOC, UBE2K, LAMA3, EEF2, ARPC5, DSC1, KLK6, FAT4, PEA15, EPHA4, TKFC, G6PD, NMT1, MRS2, MSTN, MYL6, MTAP, EFNB2, RIDA, ARRB1, BZW1, STX7, TPM1, UBE2O, LEAP2, CFB, ORM1, FERMT3, C1R, LALBA, COPB2, LOXL3, GLOD4, ABCD2, XPNPEP1, ADH1B, PGM1, NRP2, FGFR4, APOF, CDON, HABP2, CD276, MSH2, LMNA, HMCN2, PLTP, MEGF6, HEXB, LYVE1, IGFBP2, LUM, GIPC3, SYCN, DLL1, SYNC, AFP, RPE, DCUN1D1, CCL15, PROZ, ANXA7, APOH, C1QC, PXDN, PDE5A, STAB1, TGM2, TGFB1, TAF2, HSPA5, SNX6, PTX3, PRDX5, SMPDL3A, PTPRJ, EFNA1, HK1, CYCS, MYG1, LAMB1, HTRA1, PSG2, EFNB1, GOLM1, CNTN4, IGFBP3, FLNA, OSTF1, PYM1, CD151, ACTB, DNPH1, NRCAM, BOLA2, PABPC1, DKK3, RRBP1, PDGFD, ARSA, IGF2, MRC2, PTBP1, DCN, LAMP1, PSG9, PSMD3, GNS, VCAN, BLMH, SBSN, LZIC, PPIB, PPP2R1A, PLIN3, ENPP1, CSH1, NPR1, C1orf56, MTPN, RSBN1, PZP, LIMS1, AXL, PTK2, DDTL, UBE2M, JAG2, RAC1, NUDT3, POSTN, ISLR, HEXA, PPP1CA, ICAM3, MYH10, SULF2, MMRN1, BRD3, GRN, TNPO1, IL18, IGF1, ALCAM, PRDX1, SPON1, NELL2, PRUNE1, SDK1, ROR1, KNG1, NME8, KIF2A, FBLN7, MATN2, CALU, C1RL, PARVB, BTK, ANXA5, LHPP, OLA1, HPSE, SEPTIN6, PLD4, FCN1, TFPI, PPIC, CSN2, VPS35, OLFM2, CAVIN2, MEGF8, PEPD, SBDS, ERP29, PRG2, NUTF2, ANK1, SNX3, WDR44, COCH, APOL1, CNTN1, STMN1, ACAA1, NAGPA, PARP1, NIT1, NRBP1, THBS4, SUMO2, CSF1R, COMP, ATF6B, XPO7, TAOK3, AP1B1, GPNMB, STK24, AOC1, POTEF, NKTR, CUTA, HGFAC, TKT, FLNC, APOC2, DSC3, GREM1, DAG1, FGFR1, APEH, PA2G4, COPS4, MESD, MYH6, DOCK1, PRG4, NCAN, TWF2, SCFD1, CD99, PVR, CHGB, SIRPB1, TLN1, DPM3, FN1, NDST1, C1S, RAN, FABP5, BRK1, PROS1, CD5L, CADM1, LRP1B, NENF, TRAPPC14, BASP1, DPEP2, PODXL, PDIA6, RAB6A, HK3, CD1C, OSMR, MYLK, PTMA, PI16, SYTL4, APOE, PECAM1, APOA5, FMOD, CNPY2, APLP2, BOC, NUCB1, GALT, GP1BB, MARCO, DDI2, ALDOC, GANAB, SHBG, PGAM1, PRDX6, FKBP2, GSX1, NID1, KIFAP3, IPO5, CALR, ARF4, TRHDE, HSPB1, CR1L, ASPG, MIF, ACOT7, SERPINF2, MUC5B, ECM1, VWF, BAZ2A, HPRT1, GNPTG, PIGR, MGA, FSTL1, ANXA4, PDCD6, ACTN1, RAP1B, PGK1, BID, STIP1, SMPD1, PCBP1, CRHBP, SERPINA1, SCARF1, UBA3, PRG3, ST14, ALDOA
